Source: Rummagene, which extracts columns of genes from supplementary tables. Genes are given as human symbols even where the study used another organism, and not in the table's order.

Genes (9): CTNNB1, AKT1, STAT3, TNF, SRC, IL1B, ALB, EGFR, TP53
Column: dddt-19-2285.nxml-Table_2-Gene

Paper: PMC11960815
